Paper: PMC5448706
Source: Rummagene, which extracts columns of genes from supplementary tables. Genes are given as human symbols even where the study used another organism, and not in the table's order.

Column: v1.xml-Extended_Data_Table_2-Gene_Symbol
Genes (90): TAP1 NFKBIA IRF1 TRIP10 EHD1 ICAM1 CSF2 SQSTM1 BCL2A1 FOSL2 PTGS2 TNFSF9 SERPINB8 PTX3 HBEGF PLPP3 LIF ZC3H12A IL23A KYNU RELB FOSL1 IER2 SERPINB2 CXCL6 CFLAR ACKR3 EIF1 TNFAIP2 AREG KLF2 IL15RA IER3 SERPINE1 DUSP4 SNN PPP1R15A IER5 GEM SOD2 LAMB3 CXCL1 NFKBIE B4GALT1 CCN1 PLAUR SDC4 MARCKS CD44 CCL20 BTG2 SOCS3 IL6 RHOB PLAU CXCL3 TNC IL1A TUBB2A MAFF DUSP1 VEGFA TNFAIP3 GADD45B CEBPD CD83 PER1 FJX1 NR4A1 ETS2 CXCL2 CEBPB JUNB RNF19B IL1B CHD1 PHLDA1 BTG3 BCL3 INHBA JUN NFKB2 TNIP2 CDKN1A SAT1 TNIP1 TNFAIP6 ATF3 BMP2 SPSB1

Column: v1.xml-Extended_Data_Table_3-Gene_A
Genes (9): SKA1 ACLY PLK4 PATZ1 HDAC2 XBP1 BDP1 DHFR RAD17
